Paper: PMC6726446
Gene lists read by software from the paper's tables and supplementary files (Rummagene). Names were converted to human gene symbols, whatever the organism studied; row order is not kept.

Column: aaw9162_Table_S1.xlsx-TRAIL-REP1; aaw9162_Table_S1.xlsx-TRAIL-REP2; aaw9162_Table_S1.xlsx-DRA-REP1; aaw9162_Table_S1.xlsx-DRA-REP2
Caption: Table S1
Genes (377): AKT3 BMPR1B SETBP1 SOX17 CARD11 PDGFRB FLT3 PRKACA PCK1 FGFR4 CTNNB1 PRKAR1A RPTOR PIK3CD DNMT1 ENO3 HK1 KIT FGFR2 BRD4 BRAF ESR1 AR TGFBR2 ACVR1 EPHA1 PRKAR2B FASN LDHB EGR3 CDKN1B PTPN11 TBX3 EPHB1 GLS SIN3A STAT5A JAK1 MED12 MAP3K1 YES1 CDK8 CDKN2C PIK3R1 ENO1 FGFR1 DDR1 U2AF1 ADSS2 RELA IKBKB PGAM2 FOXA1 CDK6 RPIA MAP3K8 STAT6 ESR2 MECOM CTCF ACVRL1 EPHA3 STAT2 B4GALT3 ZNF217 AXL EPAS1 ACLY HDAC10 FGR RET LCK SMAD1 IGF1R DVL3 CHUK MYC PFKFB3 PRKAA1 PRKCG HSP90AA1 SLC16A1 PRKAB2 ACVR1B PIK3CG TAF1 EPHA8 SMAD3 PRKAG2 PCBP1 LDHC DDR2 EIF4A2 AKT1 NOTCH3 BCL2 PTK2 PRKAA2 EPHA2 GPI CCNE1 PDK1 RELB HDAC9 INTS4 ERBB4 MAPK14 EZH2 SLC16A7 PKN3 PRKAR2A ABL1 CDK7 EPHA5 PRKCQ AJUBA AURKA HCK STK11 CDK12 HDAC3 WT1 ABL2 POU5F1 TERT PRKCH SLC2A2 RALB PGAM1 PRKCZ STAT1 MAPK8 CDKN2A XIAP STAT5B CDKN1A ALK FRK KDR PRKACG PRKACB SMO EPHB6 SMC3 RGN CDK1 MAPK1 TIE1 TWIST1 PKN2 MAPK13 ZEB1 HDAC8 MAP2K5 PIK3CA HDAC5 SDHA SLC25A1 MCL1 HDAC7 TET2 TYRO3 KMT2A MAP2K2 JAK2 JAK3 ERCC2 MAPK8IP1 CBL MAPK3 SNAI2 MAPK7 FH H3C2 HDAC1 NFKB2 DNMT3A MYCL DVL2 BCL2L2 UQCR10 TSHR PTCH1 HIF1A PRKAG1 NOTCH4 TYK2 IDH2 MET EP300 RPL22 TLR4 YAP1 FOXA2 NFE2L2 CDC37 BDH1 PRKCA HDAC6 EPHA10 PAK1 GNAQ ERBB3 PRX LDHA PGD DNMT3B GNA11 CDK4 MAPK10 GLI1 SMAD2 CDK9 PDGFRA SYK SMAD7 GNAS LMO1 KLF4 VEZF1 LTK CREBBP MDM4 PAF1 PHGDH TKT MST1R AURKC HDAC4 MUSK ELF3 G6PD GAPDH RAC1 CDK2 SLC2A3 GATA2 USP9X NSD1 RPS6KB1 RICTOR MAP2K1 PRKCB SF3B1 EPHB4 PRKCE CS PIK3CB SOX2 LIFR FLT1 PDK3 KAT6A ARAF E2F3 MAPK9 BMPR2 PRKAB1 H1-2 TSHZ3 RPL5 PRKAG3 NEDD9 SRSF2 PCK2 CHEK2 IKBKE NFE2L3 HSP90AB1 NOTCH1 DVL1 CDC42 FBP1 PGK2 MAP2K4 FYN MYCN EGFR INSR MYD88 MDM2 EPHB2 IDH3G NOTCH2 PPP2R1A BTK MAPK11 LRRK2 AURKB CCND1 TBL1XR1 THAP11 CBFB HDAC2 ACVR2B TALDO1 BMPR1A PAX8 HK2 ARID5B MAPK12 ESRRB SKP2 FBP2 SNAI1 CSF1R ERBB2 CDK3 MTOR PRKCD NFKB1 SLC2A1 EPHB3 SMC1A SMAD6 NCOA3 SPOP BCL2A1 POLQ LYN MPL CDK5 DHFR EPHA6 RAF1 SMAD9 MOS GLI2 TEK NRAS PARP10 SRC IDH1 FOXL2 H2BC5 TET1 NANOG PRKCI CRKL EPHA7 SMAD4 NKX2-1 HDAC11 HRAS ACVR2A TSHZ2 H3-3A CAD PKN1 REL PGK1 RALA GLI3 CDK11A BLK RHOA TGFBR1 ROCK1 TUBD1 PKM IDH3A STAT3 GATA3 BCL2L1 AKT2 IDH3B PRKAR1B EPHA4 SLC16A4 SLC16A3 KRAS STAT4 RORA H3-5 ACVR1C RAD21 FGFR3
